Paper: PMC7201922
Source: Rummagene, which extracts columns of genes from supplementary tables. Genes are given as human symbols even where the study used another organism, and not in the table's order.

Column: JEM_20191340_TableS2.docx-0-Primer
Caption: (Applied Biosystems). The primer pairs used to detect the mRNA levels are listed in **Table S2**  lists primer sequences used for real-time qPCR analysis  Click here for additional data file
Genes (14): CDC45 CDK4 CXCL10 GAPDH IFI27 IFI6 MBD3 MCM10 OAS2 OASL POLA1 STAT1 STAT3 TCEAL1
